Source: Rummagene, which extracts columns of genes from supplementary tables. Genes are given as human symbols even where the study used another organism, and not in the table's order.

Genes (16): RASGEF1A, GALNT18, DPP4, NIPAL1, PRDM16, KIF17, SLC37A2, VNN1, NEGR1, TRPV3, NLRP1, SHC3, MICAL2, BTN3A3, TUB, COBL
Column: v1.xml-Table_1-Gene

Genes (259): C1orf116, MIXL1, TNFSF10, TRIM2, BAIAP3, ADGRG1, SEMA3A, PLP1, KLF7, B4GALNT3, AGR2, FUT1, THBS2, CES1, DUSP5, OSBP2, SLC17A2, ATP8A1, FKBP11, DEPTOR, SYT8, SLC6A12, BTN3A3, IL18, CFAP74, HBE1, MFNG, FXYD3, TAFA4, MEGF6, NLRP1, TMEM278, NECTIN3, SLC6A2, GLB1L2, ANKRD1, MUC13, GALNT18, FLRT2, ZNF385C, COL7A1, KCNE3, AKAP12, SCGN, FZD7, GPD1, PRSS8, PALM2AKAP2, ATP10D, PRDM16, COL2A1, AHNAK2, SLC16A6, ATP8B1, SNORC, COBL, TRIM22, DGKA, APOBEC3C, PCDH1, KCNK13, MID1, DLX1, MUC5B, FYN, GPAT3, MICAL2, PDLIM3, SPARC, ZNF608, HEY1, TBC1D3H, JCAD, NEGR1, SCN1A, PDGFA, NIPAL1, ZNF385B, BAHCC1, POTEF, RBMS2, ADSS1, ENG, KNG1, PAQR9, C6, COTL1, AGTR1, MUC15, VGF, PDE11A, GDF7, GALNT13, PTHLH, CES3, RASGEF1A, PRIMA1, DDN, GOLGA8N, ERICH4, ZIC2, PTPRJ, KLF9, HCAR3, GPX3, MYO1G, MYL9, FGB, DPP4, SLC37A2, SHBG, PGC, RAB31, C9orf152, PRODH, MAP1B, ITGAL, SPINK1, TMEM169, APBA2, PDGFB, COL26A1, ABHD14A-ACY1, SLC7A10, LSP1, ARL11, L3MBTL4, THBS1, KIF17, CGN, HOXD3, NUPR1, FABP3, ZNF711, CCDC8, PTGFRN, GPRC5A, CDS1, PDIA2, TNFSF12, GNAI1, SLC26A9, MAPT, FRZB, TAGLN, SIT1, DLX2, MEP1A, PRKCH, CETP, PROM1, FADS6, FOXJ1, TMC6, MYEF2, ALCAM, LIPH, IGFBP3, SPATA21, PPM1L, LCN15, MPP1, TUB, CABYR, TMPRSS2, ANK1, PAEP, LGALS3, DPYD, TRPM4, RAMP1, GDNF, TWIST2, TSC22D3, COL16A1, TRIM50, SLC12A3, PDE3A, MYO1A, USHBP1, CSTA, RASA4, GEM, DIPK1B, AMPD3, HAVCR1, ZBTB25, SHC3, TMC8, HAL, SHROOM2, SLC44A2, NR5A2, PALLD, TMC5, EDN1, ABCA3, S100A14, GNG12, SLC7A11, RHEX, NDRG4, ZNF530, SPP1, CDCP1, HPGD, PPP1R1C, FAM13A, FDXACB1, CTXND1, ADAMTS2, TMEM92, LRRC2, NRCAM, IGSF1, ARHGAP44, ADGRD1, TTYH1, RAB3A, FLRT3, ELFN1, BEX3, GRB14, ISM1, ADRA2C, ICAM5, FGD4, SLC51A, WDR72, UGT1A6, CELF5, WSCD1, PFKFB3, NLRP12, TMEM59L, BEAN1, ENPP7, ODAM, CDH1, SLC22A15, MYOF, VNN1, FUT3, TBX2, TLE4, SETBP1, DENND3, ROBO4, SLC25A27, SLC29A2, APOBEC3F, TSPAN13, C16orf89, PCOLCE2, SCN9A, ROR1, IRX3, IGLON5, GAS2L3
Column: mmc2.xlsx-Sheet1-Genes

Genes (816): ATOH8, SLC26A9, MUC15, FRY, MYT1, PATJ, BDH1, TRPV3, CACNB4, SALL4, MVB12B, ZNF579, BRD3OS, KDM2A, AURKAIP1, TGFBR3, NXPE2, GXYLT2, ACVR1C, NT5M, KPNB1, SALL1, SLC9A1, COL9A2, AGTRAP, APH1B, ADGRD1, AOPEP, SBSPON, APBA1, GPC6, ALKBH3, IGFL4, FOXK1, ARHGAP29, MRPS28, C6orf141, ATF7IP, DGKG, FHIT, PKHD1, TRIB2, ZFAND3, STK24, ARHGAP42, H2BC11, POLDIP3, FMNL2, SLC7A5, SLC35D4, KRT15, LPIN1, HKDC1, C1orf116, CA10, DKK3, LAPTM4A, RPS6KA3, FGFR3, ZNF212, F2RL1, UBE2E1, MCC, ATXN1, BAHCC1, PTPRM, LMOD2, KRT31, MLLT10, IL2RA, KCNK9, HSPB8, PCID2, FGFBP3, ANXA9, TEP1, C5orf63, SPIRE2, EPHB4, GPBP1, HIBADH, VDR, RGS12, MCPH1, DPP4, LAIR2, DHRS3, SCARB1, IPO7, AP5B1, KRT8, C2CD4B, SAXO5, TIAM2, PPP6R2, PLIN3, VNN1, SYT4, CRLF1, ECRG4, PGRMC2, PI3, MRPL17, VPS54, CERK, SOBP, SDK1, SFXN1, CDPF1, TAF4, S100A11, SORBS1, SKA2, IFI27L2, NABP1, AXIN1, PIP4K2A, STMN3, NOS1AP, IER5L, AKR1C3, LHFPL2, PYGL, TUB, TMOD2, NDST1, ZNF300, NUAK1, BANP, ABCC4, JPH4, ANKRD29, GRAMD1A, SP110, STEAP1, PTMA, EFNA5, NR2E1, RRAS2, TRPV2, BEAN1, TTPA, MED30, MYL10, VASP, WNT11, RASGEF1B, IL1RAP, CAMKMT, NADK, MYRIP, TSPAN7, CADPS, FBXL2, KDM8, TMEM63A, VILL, NUMA1, GRK1, PIP5K1B, CA14, HAUS2, CD96, LRP11, FOXH1, CCN2, NPDC1, B4GALNT2, NEK2, LY6D, HNRNPLL, FAM177A1, RBM24, MTSS1, RAI14, SLC25A34, HDAC4, PALM2AKAP2, MATK, OTUD1, TXN2, ELMO3, ANAPC4, C11orf96, TSKU, ROBO2, TAF2, FRMD3, CSF1, POU2F2, TLR10, PLEKHO2, LRRC2, COBL, NR0B1, CD2AP, SOX6, ALPK2, GALNT18, H2AP, FITM1, HMHB1, FGF1, FAM163B, NIPAL3, RHBDF2, FCHO1, ZNF765, FAM174B, SH3YL1, FNDC11, CERS5, IGFBPL1, ZFYVE9, SUN2, DOCK5, AFTPH, MRPS5, AP4S1, HLF, TMPRSS4, MTA3, PACSIN2, PDCD6IP, CLDN11, CTNNBIP1, AGBL3, MAP6, FOXN4, SEMA3C, VSTM5, NSG1, SHC3, DENND1A, ZC4H2, GGT5, ACTL8, SCFD2, C8G, TBC1D14, IQSEC1, AZGP1, EXOSC9, ZNF704, COL15A1, LMTK3, LDLRAP1, MINK1, TLK2, SLC7A10, CCDC9B, SCMH1, LRRC9, CRYAA, RCC2, OGDH, EPS8, FAXDC2, S1PR2, DLGAP4, SLC6A4, SMAD6, P2RY6, PLA2G2A, TJAP1, HBEGF, SLC7A7, ERBB2, STEAP1B, NDUFAF4, MACF1, PLEKHG1, OSM, PRELID3B, PLB1, RAB31, TTC34, LBR, CLDN4, CBR4, SS18L1, COMMD8, AMPD3, SP4, RASSF4, ADCK1, MAPK14, SGCD, YWHAE, SYT11, ETNPPL, HSBP1L1, TMT1A, CEP72, BBS10, DOCK1, FLNA, CABP1, CEP112, BAG3, ADGRL3, TMEM52, RASEF, SMAD3, ITIH5, CACNG2, ZBTB7B, TMEM74B, UBQLN2, RORA, ABHD2, ALS2, PPP1R15A, GGH, FBP2, MELK, CYTH1, ISYNA1, BCL3, WDR11, PPA2, ACTR3C, ALB, INHBB, SLC28A2, SLC2A1, GLB1L3, SP8, MICU1, SLC8A2, DAPK2, ST6GAL1, METTL27, C5, PEG3, KCNH8, NDUFA12, SPMIP10, PLCB1, NDEL1, SLC47A1, SMOX, CAPN15, RASGEF1A, ZNF608, BMAL1, KRT7, CD59, RGS3, MYPOP, LFNG, PAX8, SOX5, ONECUT3, FKBP5, TGFB2, NEDD4L, NRG1, SNX30, CASQ2, KAT6A, OBI1, CD24, TIE1, TSHZ1, NLRP1, ABTB3, FYB2, CHST15, PSMA6, RFC3, DAP, BHLHE40, FGFR1, TECTB, ADH4, PRMT2IP, TTLL11, PRRG4, HTATIP2, ABCC11, PPP1R16A, ZNF469, CDC42, PNPLA7, FBXO33, MN1, NFKBIA, PRR23E, CCDC83, LGALS1, PDGFRL, CADM2, TUBB1, RERE, SEPTIN6, SEC23A, HMGN5, MYO10, BCOR, KLF6, NHSL1, VEGFA, BHMT2, ITSN2, CCND1, RGS1, SLC27A1, KLHL6, PLXND1, RANBP3, ATG4C, SPART, MIGA2, RNF8, RIPK2, KIF17, PABPN1, CAMK2D, CMTM7, DPEP1, UBE2D2, CSN2, SLC20A2, HNF1B, SRSF3, UBR4, ARL4A, FN3K, VKORC1L1, ELAVL3, STXBP1, CILK1, FBXO6, CDC42EP1, NARF, CPA5, PPP1R3G, SLC45A1, RBM47, ALDH1A1, SLC6A9, DIP2C, DNAJC15, TBL1Y, PIP5K1C, PKDCC, LARGE1, PGCKA1, SPARC, CYP2J2, CIMIP6, TEX44, SKI, RAP1GAP, IGSF11, CCN5, IGF2, CRYBG1, JAK1, DISP3, NOVA2, AAK1, MORN5, SCGN, THUMPD2, TMX2, PRRT3, TRANK1, AP2A2, ARCN1, TCF12, UBASH3B, FAM234B, SETBP1, MMP20, MATN3, HES2, HES1, KANSL1, NUDT3, C1GALT1, BCAS1, DEFB1, FSTL4, LIPC, TMEM181, SBK2, DEAF1, TTLL1, COL4A1, MAT1A, THSD4, CTSB, KCNC1, SEMA5B, NFATC2, SNX10, BCAS3, SGIP1, SLC5A5, DNM1, PDGFB, GNG4, MYO1D, MICAL2, CBX2, PARP16, PPP1R10, BMP1, RAP2B, IL6R, TINAG, MYH10, SLC1A5, TRIM40, MFNG, LHX2, AHRR, PIF1, NEGR1, VAMP3, MT1HL1, PIK3C3, UQCR10, ROBO3, DNAH5, AASDHPPT, MTTP, ANGPT2, RPP40, SLC8B1, WWOX, CHN1, ZNF648, PIEZO2, ASCC2, NES, SUN1, GRAMD1B, IDO2, DGKH, ASAH2, MFSD12, PAK5, LRCH1, SLC1A4, UGT1A3, CDH16, ACTN1, FILIP1L, TACC3, DENND2B, EDN1, PHLDA1, ELF3, PHRF1, GDI2, DAB2IP, GPR63, PCGF5, H2BC12L, RABGAP1, COPS8, CAPN11, VAMP2, IRX3, ERCC6L2, AHSG, MRPL48, LIMD1, IGSF23, SLC19A3, PREX1, GJA5, CHRNA6, CFDP1, MEGF6, NCKAP1, TMPRSS9, CLU, PIM3, NDFIP1, PRKCH, WWC3, RPGRIP1, TRIM71, ANKRD46, JAKMIP3, CASP6, TSPAN13, TNFSF8, SLX4IP, KIF13B, RDX, TACC2, CDH1, CRACD, TRAPPC9, MIPEP, GATB, C16orf95, ARID5B, TMEM120B, FAM20C, ARHGAP5, TRIB1, UCP2, CYB5A, PSD3, YTHDF2, NXN, ZNF594, SLC38A4, CKMT2, JPT2, FGGY, AMHR2, SMPDL3A, PITHD1, HABP2, MTCH2, SEMA4B, ETS2, BAZ2B, ZNF331, RBM33, TMEM141, TLN2, SLC2A5, ADRA2C, SLC17A5, TTLL10, RPS23, KIF2A, HMG20A, UBE4B, ARL15, SYDE1, MYO5B, ITPRIP, AP1B1, DPY19L3, RAD51B, PROC, FAM184A, TNIK, MAP4K4, CRADD, NDRG1, OTUD3, TNS1, PRDM16, ADGRG1, C8orf89, CDCA7L, ADH6, LRRC42, MRGPRX1, GAB2, SMOC1, LEMD1, ASL, ENAH, LRTM2, CROCC, RPL3, ZFP3, CMTR1, LRSAM1, PPP1R12B, ALPL, TLR2, GALNT15, FBXO42, STXBP6, TECPR2, MAP4K5, TBCK, ALDH8A1, ITGB5, CEMIP, ITGB6, MAEA, GRIN1, MYO1F, RNF121, IFT122, UIMC1, CTDSPL, C6orf132, CDH2, RELN, KRT19, AGA, PSAP, ITGAE, INPP1, FANCC, GSE1, ASXL1, TXNIP, PLEKHH2, BIRC3, CHSY1, TPM1, MEP1A, PLP1, BAIAP2, PDGFC, SRARP, LYRM9, UBE2D1, CADM1, CFD, TJP1, TRMT10A, CHIT1, PLAAT2, TRABD2B, GNB1, SEPTIN9, PDCD4, H2AJ, WDR13, ARHGEF26, CD9, PTHLH, RHPN2, LBHD2, LZTS2, TRAPPC6A, CHMP1A, SRGAP1, ID4, HNRNPH3, EHMT1, TCF7L2, GRB14, RUFY3, DDX10, CCDC34, SMARCA4, NAPA, ZNF440, CHKA, USH1C, THBS1, OCLN, CAPG, SLCO4A1, TRIM42, MOGAT1, PTPN14, LMO3, CCDC12, MALT1, MANBA, SLC22A7, FOXP1, GTF2IRD1, CYP2S1, RIN2, SCN4A, PEX26, FASLG, SLC35E2B, LRRC1, TNS4, CENPU, PIK3R1, CIROZ, GRB10, CASK, GDF15, FBLN1, PCOLCE2, SAMD4A, PLXNA2, IL1R1, PTER, TBCD, LYNX1, H2AC11, TOM1L2, MYH16, TXNL1, ILRUN, GPR161, MBNL3, CGRRF1, ARHGEF28, CASZ1, TUSC3, FOXJ2, FGD4, ZDHHC14, PRODH2, ACOX2, DRC8, KRT80, NFE2L3, DPRX, KCNJ10, NRCAM, IL15RA, MBD3L1, OLFM2, PCK1, FAAP20, ALDH2, RHOBTB3, SLC39A7, SERPINA5, KSR2, RFFL
Column: mmc3.xlsx-Sheet1-Closest_Gene

Paper: PMC13682000
